Paper: PMC3945483
Gene lists read by software from the paper's tables and supplementary files (Rummagene). Names were converted to human gene symbols, whatever the organism studied; row order is not kept.

Column: MI2014-182549.nxml--Gene
Caption: Germany. UPL probes were purchased from Roche Applied Science. Primer sequences are documented in **Table 1**  Primer pairs for real-time PCR analysisIL-17AIL-9IL-22IFN-γIL-8IL-21IL-23RTBX21GATA3FOXP3RORCSTAT1STAT3STAT4STAT5bSTAT6AHRCYP1A1CYP1B1TIPARPPPIAPGK1GUSB
Genes (18): STAT1 AHR FOXP3 CYP1A1 IL9 STAT6 IL22 GUSB CYP1B1 GATA3 STAT3 RORC IL17A PPIA PGK1 TIPARP STAT4 TBX21
